Gene lists read by software from the paper's tables and supplementary files (Rummagene). Names were converted to human gene symbols, whatever the organism studied; row order is not kept.

Genes (14): RPS19 RPS24 HTR1E RPS21 FAU RPS17 RPS28 RPS26 RPS20 RPS23 RPS18 RPS27 RPS29 RPS25
Column: fpls-14-1302417.nxml--No_1
Caption: collected from different SSF-producing regions (cities or counties) throughout China in August 2020 ( **Table 1**)  Location of the 32 sampling sites in ChinaS17S18S19S20S21S22S23S24S25S26S27S28S29S30S31S32

Genes (19): RPS5 RPS15 RPS17 FAU PSMD1 RPS23 RPS16 RPS27 RPS19 HTR1E RPS21 RPS24 RPS25 RPS13 RPS18 RPS28 RPS26 RPS29 RPS20
Column: DataSheet_1.docx-3-Unnamed_0
Caption: A final set of 222 species occurrence points were used for modeling analysis ( **Figures S1**)  Click here for additional data file

Paper: PMC10756911
